Source: Rummagene, which extracts columns of genes from supplementary tables. Genes are given as human symbols even where the study used another organism, and not in the table's order.

Genes (14): CD27 CD28 CD38 CD4 CD44 CD69 CD8A FAS HAVCR2 KLRC1 KLRG1 KLRK1 SELL TNFSF8
Column: 43587_2025_Article_855.nxml--Antigen

Genes (7): CDKN2A FOXP3 IL10 IL17A MAF TNF TOX
Column: 43587_2025_Article_855.nxml--Antibody

Genes (405): ABRACL ACADL ACOT7 ACTB ACTG1 ACTR3 ADD3 ADGRE5 AHNAK AKR1A1 ANXA11 ANXA2 ANXA5 ANXA6 AP2S1 AP3S1 APLP2 ARF5 ARHGDIB ARL2BP ARL5C ARL6IP1 ARPC1B ARPC2 ARPC3 ARPC5 ASB2 ASS1 ATOX1 ATP1B3 ATP2A3 ATP5MG ATP6V0D1 ATP6V0D2 AZIN1 B2M BAK1 BCL2 BIN2 C1QTNF6 CALM1 CALM3 CAP1 CAPG CAPN2 CAPNS1 CAPZB CARHSP1 CCDC12 CCR2 CCR4 CCR6 CD37 CD48 CD5 CD52 CD6 CD81 CDC25B CDC42 CDC42SE1 CDIPT CDKN2C CDKN2D CFL1 CIB1 CKLF CLDND1 CLIC1 CMPK1 CMTM7 CNN2 CNP CORO1A CORO1B COTL1 COX8A COXFA4 CPM CRIP1 CRMP1 CROT CRY1 CSK CST3 CTSA CTSB CXCR3 DDIT4 DEF6 DERA DHRS1 DOCK2 DOK2 DSTN DYNLRB1 EEF1A1 EEF1B2 EEF1G EIF2AK2 EIF4E2 ELOA ELOVL1 EMB EMP3 EPN1 EPSTI1 EVA1B EVL FAM107B FBL FBXL8 FKBP1A FLI1 FLNA FOXP1 FXYD5 GATD1 GIMAP4 GIMAP7 GLB1 GLIPR1 GLIPR2 GLMP GLRX GLUD1 GM2A GMFG GNA15 GNAI2 GNB2 GNG2 GOSR1 GPX1 H1-0 HINT1 HK1 HMGB2 HSD11B1 HSP90AB1 HSPE1 ICOS IDH3A IFI30 IFNGR1 IKZF2 IL18R1 IMPDH2 IQGAP2 IRF5 ITGA4 ITGB1 ITGB7 ITM2B IZUMO1R JUN KCNAB2 KLF3 KLRG1 LAMTOR3 LAMTOR5 LAPTM5 LCP1 LDHA LGALS1 LGALS3 LGMN LMNB1 LPAR6 LRRC58 LRRFIP1 LSM10 LSP1 LXN LY6E MAF MAN2B1 MAP1LC3B MAP4 MARCHF2 MARCHF5 MATK MED10 MGAT2 MOSPD3 MRPL27 MRPL33 MRPS16 MTCH2 MVB12A MYL12A MYL12B MYL6 MYO1F MYO1G NEBL NECAP2 NIBAN1 NIPA2 NPC2 NPM1 NTAN1 OAZ1 OGFR OGT OSTF1 PFN1 PGLYRP1 PIGQ PKM PKP3 PLAAT3 PLEKHA2 PLEKHB2 PLP2 PNP PODNL1 POLR1D POMP PON2 PPDPF PPP1CA PPP1R12A PPP1R18 PPP2R1A PRDX1 PRELID1 PRR13 PSEN2 PSMD8 PTP4A2 PTPN7 PTPRCAP PYCARD PYHIN1 RAB27A RAC2 RAP1A RAP1B RARG RASA3 RASGRP2 RBL2 RBM10 RBM3 RCBTB2 REEP5 RETREG1 RFESD RHOA RHOG RILPL2 RIPOR2 RNF125 RNF31 ROM1 RORA RPA1 RPL10A RPL11 RPL12 RPL13 RPL14 RPL15 RPL17 RPL18A RPL21 RPL22L1 RPL23 RPL26 RPL27A RPL3 RPL30 RPL31 RPL32 RPL34 RPL35A RPL36 RPL36A RPL37 RPL37A RPL38 RPL5 RPL6 RPL7 RPL8 RPLP1 RPLP2 RPS10 RPS13 RPS14 RPS15 RPS15A RPS16 RPS17 RPS18 RPS19 RPS2 RPS20 RPS21 RPS23 RPS24 RPS25 RPS26 RPS27A RPS28 RPS29 RPS3 RPS4X RPS5 RPS6 RPS6KA1 RPS7 RPS8 RPS9 RTP4 RUNX3 S100A10 S100A11 S100A13 S100A4 S100A6 S1PR1 S1PR4 SAMHD1 SDCBP2 SEC11C SEC61B SELENOP SELPLG SERF2 SERINC3 SH2D1A SH2D2A SH3BGRL SH3BGRL3 SIRT2 SIT1 SLA SLAMF6 SLC4A7 SLC66A3 SMCO4 SMDT1 SMPDL3A SNX14 SNX2 SNX5 SOCS1 SPN SRGN SRI SUB1 SURF1 SYT11 TAGLN2 TBC1D10C TCN2 TECR TESC THY1 TKT TLN1 TMBIM6 TMEM126A TMEM14C TMEM234 TMEM50A TMEM71 TMSB10 TMSB4X TNFSF8 TONSL TPGS1 TPM1 TPM4 TPR TPRG1L TPST2 TRAFD1 TRAPPC1 TRPV2 TSC22D4 TSPAN17 TSPO TTC39C TUBA1B TUBB TXNDC17 TXNDC5 UBE2B UBE2L3 UBL3 UCP2 UNC119 VAMP8 VASP VIM VSIR WDR1 XRN2 YKT6 YWHAH ZBP1 ZYX
Column: 43587_2025_855_MOESM2_ESM.xlsx-Hoja1-gene

Genes (21): CCL1 CCL2 CCL3 CCL4 CCL5 CCL7 CXCL1 CXCL10 CXCL2 IL10 IL13 IL17A IL18 IL2 IL22 IL27 IL4 IL5 IL6 IL9 TNF
Column: 43587_2025_855_MOESM9_ESM.xlsx-Fig_7h-Cytokine

Genes (20): CCL1 CCL2 CCL3 CCL4 CCL5 CCL7 CXCL1 CXCL10 CXCL2 IL10 IL13 IL18 IL2 IL22 IL27 IL4 IL5 IL6 IL9 TNF
Column: 43587_2025_855_MOESM15_ESM.xlsx-ED_Fig_5d-Unnamed_0

Paper: PMC12092250
